Paper: PMC12827175
Source: Rummagene, which extracts columns of genes from supplementary tables. Genes are given as human symbols even where the study used another organism, and not in the table's order.

Column: fonc-15-1642022.nxml-Table_1-Cytokine
Genes (5): IL10, IL15, IL18, IL2, IL7
